Paper: PMC9868505
Gene lists read by software from the paper's tables and supplementary files (Rummagene). Names were converted to human gene symbols, whatever the organism studied; row order is not kept.

Column: 41598_2023_28259_MOESM1_ESM.docx-3-Network_Gene_Target
Caption: To identify COVID-**1**  Supplementary Information
Genes (11): CBLIF, CXCL8, GATA1, IL7R, ISG15, LGALS3, NEDD4L, PPARG, SNCA, SOCS3, ZBTB16
